Paper: PMC12629989
Source: Rummagene, which extracts columns of genes from supplementary tables. Genes are given as human symbols even where the study used another organism, and not in the table's order.

Column: 41586_2025_9536_MOESM1_ESM.pdf-0-Antibody
Genes (9): RIPK1 TBK1 FADD MLKL STING1 RIPK3 CASP8 ZBP1 GAPDH

Column: 41586_2025_9536_MOESM12_ESM.xlsx-Extended_Data_Fig_3e-Unnamed_0; 41586_2025_9536_MOESM12_ESM.xlsx-Extended_Data_Fig_3f-Unnamed_0; 41586_2025_9536_MOESM12_ESM.xlsx-Extended_Data_Fig_3f-Unnamed_5
Genes (13): CCL2 IL3 TNFSF13B CCL20 S100A9 CCL4 CXCL13 CXCL1 IL10 IL6 IL13 TNF CCL5

Column: 41586_2025_9536_MOESM17_ESM.xlsx-Extended_Data_Fig_8b-Unnamed_0; 41586_2025_9536_MOESM17_ESM.xlsx-Extended_Data_Fig_8b-Unnamed_8; 41586_2025_9536_MOESM17_ESM.xlsx-Extended_Data_Fig_8b-Unnamed_16
Genes (21): IL13 S100A9 CXCL5 IL18 CD40LG IL6 CCL3 IL7 CXCL9 CCL4 CXCL1 CXCL10 TNF CCL2 CCL24 IL3 CXCL2 TNFSF10 CXCL11 CCL5 TNFSF13B
